Source: Rummagene, which extracts columns of genes from supplementary tables. Genes are given as human symbols even where the study used another organism, and not in the table's order.

Genes (73): ABHD17C, ACRV1, ADRA1A, AKR1C2, ALB, AMZ1, ANKRD30BL, APOC1, APOO, ATP13A5, AURKC, BPIFB2, CACNA1B, CCDC85C, CENPF, CRYGN, CT55, CYSLTR2, DCP1B, DEPDC1, DNAJC22, ECE1, EGR2, EIF1AY, EVX1, FGB, FSCN1, GSTA1, HLA-DRA, HP, HRG, HSD3B7, HSPB7, HTR5A, KCNH5, KCNJ16, KIF2C, KLHL25, KRTAP26-1, LCN15, LCN8, LHX9, LOC112267897, LOC124904200, LOC124904581, MYOZ3, NTNG2, OR4E2, PBX4, PRAMEF15, PROM1, PSG4, RPS4Y1, SCYGR1, SERPINA12, SHANK2, SIRPB1, SLC5A5, SPEGNB, SPHKAP, SPMAP2L, THAP4, TLCD1, TMEM115, TMEM198, TNP2, TOP3A, TRMT13, TYW1B, UBE2O, USP9Y, VCPIP1, ZNF341
Column: KRNB_A_2481736_SM7621.xlsx-Table_S4-Supplementary_Table_S4_The_genes_with_cfRNA_levels_significantly_Padj_0_05_correlated_with_blood_biochemical_test_results

Paper: PMC11970758
